Source: Rummagene, which extracts columns of genes from supplementary tables. Genes are given as human symbols even where the study used another organism, and not in the table's order.

Genes (381): NOLC1, EIF1AX, ATP5F1B, SH3GLB1, CCT3, PKM, CD52, TIMM23, TSR1, UCHL3, CYTIP, MIF, HHEX, GABARAPL2, FKBP2, PNRC1, CACYBP, POU2AF1, SELL, PAIP2, FCMR, FAU, RRP9, SHISA5, VASP, PGLYRP1, LSM7, MYL12B, HNRNPAB, KLF2, ID3, TRAF5, ALKBH1, NOP16, RPS27L, UQCR11, NPM3, CFP, CIRBP, HNRNPA2B1, UQCC2, NHP2, ST6GAL1, IER5, BTG2, HSPE1, SNRPD1, BZW2, CD79B, KLHL24, HEXB, JUN, CD24, CD2, CYCS, MYBBP1A, ZFP36, HVCN1, HNRNPA3, HSP90B1, LDHA, BLK, UQCRQ, ATP5MC3, MAF1, ST13, BTG1, PGAM1, RILPL2, RPS27, ELOB, TCP1, LCP1, PSME3, HDGF, TCF3, SLC50A1, NOP58, CAPRIN1, MRPL20, WBP2, ODC1, TOMM20, DNAJC2, SNRPA1, EBF1, IRF8, IER2, TIMM9, BRI3BP, SERINC3, CDKN2D, ARL5C, ABRACL, SNRPF, TXN2, PPAN, TUBB6, PFN1, COXFA4, SAMHD1, FLI1, C1QBP, SHMT2, DBI, ARID4B, ZFP36L2, PFDN5, SAT1, MEF2C, GPCPD1, HSP90AA1, COX7A2L, FBL, TIPE2, BOLA2, NDUFA12, ST6GALNAC4, RAN, ITM2B, PRMT1, NRM, MRPL17, TLE3, EIF4A1, NDUFA6, PABPC4, CDK4, PSMA7, SYNCRIP, FKBP1A, METTL1, ACTB, RHOH, HSPA9, PBXIP1, PINK1, TSPO, LLPH, EBNA1BP2, GNL3, SNX5, RABAC1, CSNK1G3, PPA1, DNAJA1, GIMAP7, TUBA1B, FOXP1, RPS17, CHCHD10, SNRPB, PSMB5, EPRS1, EIF5B, LSM2, G3BP1, TMEM50A, PTGES3, TKT, CFL1, SRSF2, SFXN1, RASA3, CALR, ETS1, RABGAP1L, HSPD1, ZFP36L1, YPEL3, MANF, YBX1, CCND2, PTMA, PXK, PDE4B, TUBB, TOMM5, CD74, DNAJC7, COX5A, LMNA, CCT8, ANP32B, TMEM234, H2AZ2, CDC37, RIPOR2, DGKD, SNU13, GMFG, ARHGAP45, FOXO1, TIMM10, PEBP1, EIF3A, ARHGAP15, PHGDH, ARHGEF3, NOP56, PDCD4, COX7B, IL16, RNF167, ACTG1, NDUFAF4, MYC, UBALD2, MRPL12, PPIA, SMIM14, PDIA3, SRM, LGALS1, PNO1, EEF1E1, WDR83OS, EEF1G, TXNIP, PAFAH1B3, PCBP1, CD19, RCSD1, CCR7, MYL12A, ZBTB32, HSP90AB1, EIF2S1, IRF2, APRT, MACF1, ARID4A, H2AZ1, GAR1, H2AJ, IFNGR1, FUBP1, CD55, TAX1BP1, CRLF3, RRP15, CDC25B, APOE, TUBB4B, MRPL23, NME1, HNRNPF, RBM38, EVL, S1PR4, CCT5, IMPDH2, DOK3, RDH12, NSUN2, RSL1D1, BNIP3L, CST3, HSPA5, GIMAP6, SET, JUNB, TMEM163, LAPTM5, NOC2L, RCHY1, MYLIP, FCRL5, RANBP1, STK24, RBM39, COTL1, POLD4, FASN, KMT2E, CYTH1, PHB1, DDX39A, TMEM238, RNASE6, S100A6, RP9, MDN1, FCHSD2, MARCKSL1, EIF4G1, CD79A, APEX1, CANX, SUSD3, NAPSA, REXO2, GAPDH, ATIC, FCRLA, WDR43, LIMD2, POLR2H, CD69, DCTPP1, NPM1, SELPLG, GDI2, ISYNA1, MRTO4, DDX5, HSPA8, ITGB1, TPI1, SLC25A5, BLVRB, BANF1, SMPDL3A, FLNA, NUCLEOLIN, CAPG, NME2, ATAD3A, MZB1, MRPS28, SNRPD3, CTSH, PSMB2, DDX21, LY6E, CDKN1B, TBC1D10C, TCP11L2, PPP1R14B, PA2G4, PRDX1, PEPD, CBX7, CERK, NOP2, FOS, STK17B, CTSO, GART, PTK2B, RRS1, ACP5, CRIP1, NUDC, NOP10, RABEP2, PSME2, NUTF2, MAT2A, GPX1, FKBP4, SDF2L1, EIF5A, TSC22D3, H3-3B, FILIP1L, LSM6, DUSP1, GSPT1, CTSZ, PDIA6, RCL1, FAM162A, CAT, GPX4, DKC1, ATP5MC1, CCNI, GPR18, EIF3B, ADD3, SERBP1, RPS2, LTB, GIMAP1, SMAP2, TFDP1, NAP1L1, UNC93B1, ATP5PF, SNRPA
Column: NIHMS2066005-supplement-Raw_data_file.xlsx-Figure_4E-Wilcoxon_rank_sum_test

Paper: PMC11962862
